Paper: PMC5677082
Source: Rummagene, which extracts columns of genes from supplementary tables. Genes are given as human symbols even where the study used another organism, and not in the table's order.

Column: 41598_2017_14799_MOESM1_ESM.xls-Table_S1-Unnamed_11
Caption: 1.1–9 Mb, respectively. The list of all associated CNVs/CNVRs is given in Supplementary Table **S1**  Supplementary dataset 1
Genes (136): TPTE, POTEH, AMY2A, SLC38A9, TANC1, UPK3B, FMN2, OR4P4, EPHA3, OR4N2, GOLGA8A, RUNX1T1, SCAPER, MRPS6, LRMDA, GSTM1, CSMD1, PTPN20, HSF2BP, CDC73, TYW1, RALYL, CFHR1, BCAS1, RAB11FIP3, ZFP14, UACA, GAB1, OR11H1, DUSP22, ATRNL1, GPIHBP1, NSF, MGLL, PTEN, OCLN, SFTPA1, GSTM2, DMBT1, KRTAP9-7, BTNL3, ETS2, HNRNPCL2, FAM90A1, ELOVL6, KIAA1217, LCE3C, OR4C11, GOLGA6L22, OR51A4, OR4C6, HLA-DRB1, DOCK3, WASHC2C, ZNF490, ERICH1, EYS, OR11H12, OR51B5, OR4Q3, CDH10, GRAPL, OR4K5, GALNTL6, NME7, OR52N5, SORBS2, RB1, FGFR2, ZNF705D, FAM153A, CCDC144A, HEATR4, PSG4, RBM33, PXDC1, MUC4, ASAH2, TMEM178B, SNTG1, EYA1, OR4S2, ANTXRL, MUC20, LILRB3, SPDEF, OR2T11, PDXDC1, CACNA1C, ANKRD36, ANKS1B, LGALS9B, POTEG, UGT2B17, FFAR3, APOBEC3A_B, PLXDC2, CWF19L2, PCDH9, ANKRD36B, PRB1, UGT2B15, CROCC, LPA, JAK1, NAIP, TMEM236, RIMS1, PRAMEF18, ZNF658, DPP6, ERVV-1, SFMBT1, RBL1, CCDC3, WDR72, PML, TEKT5, CCZ1B, POTEM, AGAP4, GBP3, TAF4, MLIP, CFHR3, MRGPRX1, SIGLEC14, FCGR2B, ZNF438, OR2G6, PDGFRA, BAHCC1, KIR3DL1, MGAM, OR7C2, SGCZ

Column: 41598_2017_14799_MOESM1_ESM.xls-Table_S2-Unnamed_2
Caption: 1.1–9 Mb, respectively. The list of all associated CNVs/CNVRs is given in Supplementary Table **S1**  Supplementary dataset 1
Genes (9): GSTT2, CFHR1, UGT2B17, LCE3C, SERF1B, OR2A7, NSF, SMN2, HLA-DRB5
